Gene lists read by software from the paper's tables and supplementary files (Rummagene). Names were converted to human gene symbols, whatever the organism studied; row order is not kept.

Genes (30): ABL2 ACVR1 ACVR1C ADAM12 ADAMTS5 AMOT AMOTL2 AP1M2 AP2B1 AR ARRB1 ATP7A CDH13 COL11A1 COL16A1 COL1A1 COL1A2 COL3A1 CPSF2 ECM2 EPHB3 ERBIN FGF2 GAB1 HMGA1 IPO7 KPNA1 LAYN MON2 PTEN
Column: 1471-2164-16-S6-S4-S3.xls-Functional_Terms_AllSamples_TargetScan-Unnamed_7
Caption: the relevance of miRNA regulatory role in breast cancer. We report in Additional File **3**  Additional File 3Table S2 - Predicted biological processes targeted by miRNAs identified in both Maire and TCGA datasets. The file contains one datasheet for the analysis including all samples and one datasheet for the TNBC specific results  Click here for file

Genes (28): ACVR1C ACVR2A ARF6 CDH13 CDK6 COL1A1 COL3A1 COL5A1 COL5A2 COL6A3 DAB2 DPYSL3 ECM2 F13A1 FGF7 IGF1R ITGA11 KPNA1 KPNA2 KRAS LAMC1 LAYN LIMA1 NR3C1 NUP153 RAB14 SEPTIN5 SORBS1
Column: 1471-2164-16-S6-S4-S3.xls-Functional_Terms_AllSamples_TargetScan-Unnamed_8

Genes (30): ACVR2A CHMP5 COL22A1 COL3A1 COL4A2 COL5A1 COL5A2 COL6A3 DLC1 EEA1 ENAH ERBB4 FBLN1 FGF2 FGFR1 IRS1 ITGA10 ITGA11 KPNA3 LIMA1 LIMK2 NEXN NID2 NR3C2 NUP153 NUP62 PTEN SCAMP1 SHROOM2 TESK2
Column: 1471-2164-16-S6-S4-S3.xls-Functional_Terms_AllSamples_TargetScan-Unnamed_9

Genes (36): ADGRA2 CLTC COL3A1 COL4A2 COL5A1 COL5A2 COL6A3 DUSP1 EMP1 ERBB3 ERBB4 FBN1 FGFR1 GRB10 IRS1 ITGA11 KPNA4 KRAS MAPK3 MET NRM NTRK2 NUP153 NUP58 NUP62 PGR PIK3R1 PTEN RASA1 SGCD SNAP23 SNAP29 SORBS1 THY1 TSC1 UNC5B
Column: 1471-2164-16-S6-S4-S3.xls-Functional_Terms_AllSamples_TargetScan-Unnamed_10

Genes (30): COL4A2 COL5A1 COL5A2 COL6A3 ERBB3 ERBB4 ERBIN ETV5 FGF7 IGF1 IRS1 KDR LIMK2 NEXN NUP153 NUP58 NUP62 PDGFRA PIK3R1 PTEN PTGER3 PTPRG RANBP2 RASA1 SGCG SORBS1 STEAP2 STX5 TSC1 VCL
Column: 1471-2164-16-S6-S4-S3.xls-Functional_Terms_AllSamples_TargetScan-Unnamed_11

Genes (22): COL5A1 COL5A2 COL6A1 ERBIN F2R FGF2 FGFR1 HSPA8 IGF1R LAMC1 MET NUP62 PIK3R1 PTPRT RANBP2 SORBS1 SSPN TESK2 TGFBR2 THY1 TSC1 UNC5B
Column: 1471-2164-16-S6-S4-S3.xls-Functional_Terms_AllSamples_TargetScan-Unnamed_12

Genes (18): ANOS1 COL5A2 COL6A1 FLI1 FSTL1 GIT2 ITGA11 ITGB5 NEDD4L NID2 NUP58 PDGFRA RANBP2 REPS2 SUMO1 TESK2 TSC1 VCL
Column: 1471-2164-16-S6-S4-S3.xls-Functional_Terms_AllSamples_TargetScan-Unnamed_13

Genes (16): COL6A1 FRZB IGF1R ITGA11 LAMA4 LAMC1 LHFPL6 PDGFRB RAB11FIP1 RANBP2 RPS6KA5 SGCD SUMO1 THBS2 TSC1 VDAC1
Column: 1471-2164-16-S6-S4-S3.xls-Functional_Terms_AllSamples_TargetScan-Unnamed_14

Genes (12): FST KDR LTBP2 MMP13 PDGFRL PMP22 RAB22A SERPINH1 SGCG SORBS1 SPARC THBS2
Column: 1471-2164-16-S6-S4-S3.xls-Functional_Terms_AllSamples_TargetScan-Unnamed_15

Genes (8): GHR MGP NEDD4 RAB5B SPARC SPOCK1 SSPN TGFBR2
Column: 1471-2164-16-S6-S4-S3.xls-Functional_Terms_AllSamples_TargetScan-Unnamed_16

Genes (6): IGFBP4 NEDD4L NID2 RNF41 SPOCK1 TGFBR2
Column: 1471-2164-16-S6-S4-S3.xls-Functional_Terms_AllSamples_TargetScan-Unnamed_17

Genes (6): LAMC1 PDGFRA POSTN STAM TGFBR2 THBS1
Column: 1471-2164-16-S6-S4-S3.xls-Functional_Terms_AllSamples_TargetScan-Unnamed_18

Genes (6): MAFB PSD3 SGCD STAMBP THBS1 TIMP3
Column: 1471-2164-16-S6-S4-S3.xls-Functional_Terms_AllSamples_TargetScan-Unnamed_19

Genes (10): ABI1 ATM CALD1 COL11A1 COL1A2 COL22A1 CREB5 DAB2 MAPK3 MEF2C
Column: 1471-2164-16-S6-S4-S3.xls-Functional_Terms_TNBCSamples_TargetScan-Unnamed_7

Genes (11): CALM3 CCND1 COL1A2 COL2A1 DLC1 EEF2K F13A1 FBN1 ITGA5 NCOA2 NOD2
Column: 1471-2164-16-S6-S4-S3.xls-Functional_Terms_TNBCSamples_TargetScan-Unnamed_8

Genes (11): CDKN1A COL3A1 COL4A1 DUSP1 FBN1 FGB MKNK2 MYH9 MYLK NCOA3 PIK3R2
Column: 1471-2164-16-S6-S4-S3.xls-Functional_Terms_TNBCSamples_TargetScan-Unnamed_9

Genes (11): COL4A2 COL5A1 FGF2 IGF1 LAMA4 MYO5A RAP1A RB1 SORBS1 SREBF1 TNIP2
Column: 1471-2164-16-S6-S4-S3.xls-Functional_Terms_TNBCSamples_TargetScan-Unnamed_10

Genes (10): COL5A2 COL5A3 FSTL1 ITGA2 PDGFRB PDPN SOS1 TIMP3 TPM4 VAV1
Column: 1471-2164-16-S6-S4-S3.xls-Functional_Terms_TNBCSamples_TargetScan-Unnamed_11

Genes (7): COL5A3 ITGB5 LHFPL6 SERPINH1 THBS1 TSC1 VCL
Column: 1471-2164-16-S6-S4-S3.xls-Functional_Terms_TNBCSamples_TargetScan-Unnamed_12

Paper: PMC4460783
